Paper: PMC12247205
Gene lists read by software from the paper's tables and supplementary files (Rummagene). Names were converted to human gene symbols, whatever the organism studied; row order is not kept.

Column: 13046_2025_3465_MOESM1_ESM.xlsx-Table_S2-Table_S2_Details_of_primers_for_qPCR
Genes (23): AFP, ATF3, ATF6B, CCN1, CCN2, CDKN1A, DUSP5, E2F1, EDN1, EFNA4, EPO, EPOR, FAS, GADD45B, GNG3, GNG7, GYS1, LPAR6, MDM2, NOS3, PCNA, PMAIP1, SESN2

Column: 13046_2025_3465_MOESM1_ESM.xlsx-Table_S3-Unnamed_1
Genes (140): ABHD16A, ACAT2, ACTL6A, ACTN1, ACY1, ADCK5, AGO2, AIMP1, AIMP2, ASCC1, BAIAP2L1, BRIX1, CALD1, CAPZA1, CCDC86, CEBPZ, CERS2, CLPB, CNN3, COPE, CRY1, CS, DARS2, DAXX, DCTN2, DDX20, DDX39A, DDX42, DIRAS2, EEF1B2, EFHD2, EIF3K, ENO3, EPS8, EXOC1, EXOC4, EXOSC6, EXOSC7, FAM91A1, FKBP3, FLNA, FUBP1, GAR1, GLS, GNAT3, GSN, GSR, GTPBP6, H2BC18, HBA1, HGS, HNRNPAB, HSD17B11, HSD17B12, HSPA1L, HSPH1, HYOU1, IK, IMP4, JPH3, KRT16, LAD1, LARP7, LASP1, LGALS3BP, LRCH1, LRRFIP1, LSG1, MAPK1, MAPK3, MARCKS, MAT2A, MAVS, MCAT, MISP, MTIF2, NAT10, NCLN, NME1, NOB1, NOC3L, NOP2, OPA1, PABPN1, PCBP2, PCNA, PDLIM5, PDLIM7, PFN1, PGAM1, PHF8, PIGT, PIP4K2A, PLOD3, POLR2B, PPP1CB, PPP1R12A, PPP2R2A, PRPF40A, PRPS1, PSMD4, QPCTL, RAB10, RAN, RBM4B, RER1, RHOC, RRP1B, SART1, SDF4, SEPTIN11, SEPTIN2, SEPTIN7, SERPINE1, SET, SF3A2, SF3B4, SLC30A7, SMARCD2, SNRNP40, SRSF11, SRSF4, SRSF8, TECR, TKFC, TMOD3, TPM3, TPM4, TRIOBP, TUBB6, TXNDC5, UBA52, ULK1, UTP3, VN1R5, VPS4B, VRK1, WBP11, WDR1, YTHDF2

Column: 13046_2025_3465_MOESM1_ESM.xlsx-Table_S4-Table_S4_Upregulated_genes_between_patients_with_high_and_low_ASH1L-AS1_expression; 13046_2025_3465_MOESM1_ESM.xlsx-Table_S4-Unnamed_8
Genes (212): AFP, ANLN, ANO9, ANXA13, ARID3A, ASF1B, ASPM, AURKB, BAIAP2L2, BAMBI, BEX2, BICC1, BIRC5, BUB1, BUB1B, C12orf75, CA9, CAPG, CCNA2, CCNB1, CCNB2, CCNE1, CD24, CDC20, CDC45, CDC6, CDCA3, CDCA5, CDCA7, CDCA8, CDK1, CDKN3, CDT1, CENPA, CENPF, CENPM, CENPW, CEP55, CHAF1B, CHEK1, CKS2, CLDN4, COL9A2, CTNND2, DBN1, DCDC2, DDR1, DEPDC1B, DKK1, DLGAP5, DMKN, DQX1, DSG2, DTL, DUSP9, E2F1, ECT2, ELOVL7, ENO2, EPCAM, EPS8L3, ETV4, EXO1, EZH2, FBLN1, FDCSP, FGFR3, FOXJ1, FOXM1, FOXQ1, FRAS1, G6PD, GAL3ST1, GINS1, GLIS2, GPC3, GRB7, GTSE1, H2AC25, H2AX, HID1, HJURP, HMGA1, HMGB2, IGF2, IGF2BP2, INAVA, IQGAP3, ITPKA, ITPR3, KCTD17, KIF11, KIF12, KIF18B, KIF20A, KIF23, KIF2C, KIF4A, KIFC1, KRT19, LAD1, LGALS3BP, LMNB1, LMNB2, LPAR2, LRRC1, MAD2L1, MAPK13, MARCKS, MARCKSL1, MCM2, MCM3, MCM4, MCM6, MCM7, MDK, MELK, MELTF, MISP, MKI67, MMP11, MMP7, MMP9, MYBL2, NCAPD2, NCAPG, NCAPH, NCK2, NDC80, NDRG1, NEK2, NEURL3, NRM, NRSN2, NT5DC2, NTS, NUF2, NXPH4, ORC1, P3H4, PAFAH1B3, PBK, PEG10, PFKFB3, PI3, PITX1, PKDCC, PKM, PLEKHB1, PLK1, PLP2, PLPP2, POU2AF3, PRAME, PRR11, PRR15L, PTK7, PTTG1, PYCR1, QSOX1, RAB34, RACGAP1, RAD51AP1, RECQL4, RMI2, RPL39L, RRM2, S100A14, SEL1L3, SFN, SFRP5, SKA1, SKA3, SLC1A5, SLC29A4, SLC6A8, SLC75A1, SMIM32, SNAP25, SOX4, SOX9, SPC24, SPC25, SPHK1, SPINDOC, SPINT1, SPP1, SRC, ST14, STK39, TACC3, TCF19, TESC, TK1, TMEM132A, TMEM51, TOP2A, TPX2, TRIP13, TRNP1, TROAP, TTK, TYMS, TYRO3, UBE2C, UBE2T, UHRF1, USH1C, VIL1, WNK2, ZIC2, ZWINT

Column: 13046_2025_3465_MOESM1_ESM.xlsx-Table_S5-Table_S5_Prediction_of_77_potential_transcription_factors_binding_to_the_ASH1L-AS1_promoter_region_using_the_PROMO_online_tool
Genes (55): AHR, AR, ATF3, CEBPA, CEBPB, E2F1, EBF1, EGR3, ELF1, ELK1, ERAL1, ETS1, ETS2, ETV4, FOXA1, FOXP3, GATA1, GATA2, GATA3, GTF2I, HNF1A, HNF1B, HNF4A, HOXD10, IRF1, IRF2, JUN, LEF1, MAZ, MEF2A, MYB, NF1, NFATC1, NFATC2, NFIC, NFKB1, NR2F1, PAX5, PEX5, POU2F1, POU2F2, PPARA, RARB, RBPJ, RELA, RXRA, SPI1, SRY, STAT4, STAT5A, TBP, TCF4, TP53, VDR, YY1
